Paper: PMC10706695
Gene lists read by software from the paper's tables and supplementary files (Rummagene). Names were converted to human gene symbols, whatever the organism studied; row order is not kept.

Column: ijms-24-16638.nxml--Immune_Receptor_IR
Caption: on the recognition and binding of PRRs and their ligands related to multiple microorganisms (**Table 2**)  Toll like receptors (TLRs), their ligands related to microorganisms, and the localization of the tumorigenic processTLR1TLR2TLR3TLR4TLR5TLR6TLR7TLR8TLR9TLR10
Genes (10): TLR7, TLR8, TLR3, TLR2, TLR9, TLR10, TLR6, TLR4, TLR5, TLR1
